Gene lists read by software from the paper's tables and supplementary files (Rummagene). Names were converted to human gene symbols, whatever the organism studied; row order is not kept.

Genes (5): ADAMTS15, ADAMTS4, ADAMTS9, ADAMTS1, ADAMTS5
Column: pbio.1002580.s002.xlsx-S8_FIG-Unnamed_0
Caption: t test (n = 5 mice representing three experiments). Underlying data are provided in **S2 Data**  Underlying data for S1–S4 Figs and S7–S10 Figs.(XLSX)  Click here for additional data file

Paper: PMC5113859
